Paper: PMC2630295
Source: Rummagene, which extracts columns of genes from supplementary tables. Genes are given as human symbols even where the study used another organism, and not in the table's order.

Column: 1476-7120-6-62.nxml--Gene
Caption: are estimated to account for about 60% of all familial cases of HCM (Table **1**)  Gene mutations in sarcomere-related genes in HCMMYH7MYBPC3TNNT2TNNI3TPM1MYL2MYL3ACTCTTNMYH6
Genes (10): TPM1, MYBPC3, ACTC1, MYL2, MYH6, TTN, TNNT2, MYL3, MYH7, TNNI3
